Paper: PMC12283917
Source: Rummagene, which extracts columns of genes from supplementary tables. Genes are given as human symbols even where the study used another organism, and not in the table's order.

Column: 41598_2025_Article_11792.nxml-Table_2-Gene_name
Genes (5): CYP2C19, CYP3A4, CYP7A1, FBP1, THBS4
